Paper: PMC10875160
Gene lists read by software from the paper's tables and supplementary files (Rummagene). Names were converted to human gene symbols, whatever the organism studied; row order is not kept.

Column: mmc9.pdf-0-TP53
Genes (19): ABCA13 ALB APOB ARID1A AXIN1 CACNA1E CSMD3 CTNNB1 FAT3 FLG HMCN1 LRP1B MUC16 MUC4 OBSCN PCLO RYR2 TTN XIRP2

Column: mmc9.pdf-0-TP53_1
Genes (18): ABCA13 ALB APOB ARID1A CACNA1E CSMD3 CTNNB1 FAT3 FLG HMCN1 LRP1B MUC16 MUC4 OBSCN PCLO RYR2 TTN XIRP2
